Gene lists read by software from the paper's tables and supplementary files (Rummagene). Names were converted to human gene symbols, whatever the organism studied; row order is not kept.

Genes (6): WDR35, TTC21B, IFT43, IFT122, IFT140, WDR19
Column: 41467_2023_37208_MOESM4_ESM.xlsx-Supplementary_Fig_1a-Supplementary_Data_1
Caption: assembly mechanism of the IFT-A complex, we generated a carboxyl-terminally Flag and protein-A tagged IFT**1**  Supplementary Data 1

Paper: PMC10023715
